Paper: PMC12141340
Source: Rummagene, which extracts columns of genes from supplementary tables. Genes are given as human symbols even where the study used another organism, and not in the table's order.

Column: DataSheet1.docx-10-Targets_name
Genes (243): CTRB1, KLK2, GRM5, SELE, ASNS, IDH1, DYRK1B, GRK1, TGM2, OPRD1, PDGFRA, DNMT1, UQCRB, CDK6, SSTR3, RORC, FFAR1, NEK2, MGLL, PYGM, FABP1, CHRM1, HDAC2, CCR9, THRB, AKR1C3, PRKD3, DRD3, VDR, CDK2, CREBBP, S1PR3, GSR, PRKCB, BRD3, HCAR2, PTGDR2, HDAC5, PLA2G7, PTPN11, YES1, ELOVL6, GPR88, PPM1B, PRKCG, MMP16, MAP3K14, GABRA1, CAMK2B, TBXAS1, HDAC1, DUSP1, CA7, PPARG, FGFR1, PDE5A, SRM, TACR3, PRMT7, MERTK, HSD17B14, HRH2, AXL, FLT3, TNKS, PIK3CB, MMP7, MAPK10, HTR6, SERPINA6, PEPD, TPMT, KDM4C, CASP2, KCNA5, SLC5A11, FOLH1, EDNRA, BTK, TYRO3, SETD7, FABP4, F2, PDE2A, CNR2, CPA3, AKT2, HK1, GART, KDM2A, PDCD4, DAO, ABCG2, P2RX3, NAMPT, NAAA, NFE2L2, SCN2A, MAP2K3, CES1, CDA, PIM1, IL6ST, INSR, LRRK2, APP, DPP4, ITGAL, PPP2CA, CYP11B1, MAP3K11, HSD11B1, CTSL, P2RY11, AHR, NR1H3, HMOX1, CTSG, PLA2G1B, PTPRS, NPC1L1, CYP19A1, BAZ2A, PTGS2, SHBG, KCNK2, GAA, CACNA2D1, OPRM1, LGALS8, GRM1, SLC7A5, NMUR2, EPHX2, KDM5C, MPG, TNNI3, KIF11, CASP7, LGALS3, ACHE, MAP3K8, PNMT, CA12, HSPA8, MKNK1, MTAP, TRPV3, CSNK1G1, MAPKAPK2, PTGFR, BDKRB1, ESR1, ADA, STK39, CBR1, ALK, PRKAA2, RAD51, SLC6A2, TUBB1, PIN1, DHFR, TRPC6, CSK, SYK, BCL2, WNT3, MAOB, PHKG2, JAK3, BMX, ADRA2A, ADAMTS4, NUAK1, CXCL8, CA2, FHIT, LCK, PTGER3, IGFBP3, NR3C2, MMP12, CA5A, SLC29A1, NOS3, ESRRB, PLG, ADORA1, SQLE, FASN, TLR9, SORD, AKR1B10, MAST1, SMYD2, HTR1D, PARG, RXRA, TEK, TYMP, HPSE, EHMT1, ST6GAL1, HDAC8, CHRM4, ITK, PGF, AMPD2, POLB, ABCB1, AMY2A, SIRT2, CDC25C, AURKA, CFTR, ALPL, PTPN6, EZH2, IARS1, MCHR1, ROCK2, CYP1B1, EPHA2, ADRB2, NRP1, FUT7, GABBR2, CYP27A1, HTR2C, SLC22A6, EIF4H, GLO1, GPBAR1, ADORA3, CAPN1, CYP2D6, LYN, NQO1, MTOR, CLK1, HSP90AA1, ALOX5

Column: DataSheet1.docx-10-Targets_name_1
Genes (242): NQO2, GABBR1, EDNRB, PPARA, SSTR4, NADK, P2RX7, CALM1, PRKCH, PIM2, DHODH, DRD4, PIK3CG, PDE10A, CTSH, BRAF, SI, TRPA1, STAT3, UGT2B7, TERT, GRM2, S1PR4, C1R, PRKCD, NR1H4, CASP8, PTGER1, TAAR1, RORA, ALOX5AP, CHRM5, PER2, MME, CSNK1G2, PTPN2, PTGER4, HCRTR1, NOS1, ABL1, SMO, HSD11B2, RGS4, ALOX12, PRKDC, PLAA, CYP11B2, TDP1, CTSS, HSD17B2, SLC5A2, ADAM10, ABCC1, TK1, PPP1CA, MTNR1A, KDM6B, HSPA1A, CA13, ALB, SCN5A, GSTP1, TH, BRD4, IRAK4, TYMS, MET, FTO, DYRK2, MAP3K12, IMPDH1, EGLN1, CA9, AKR1C1, AGTR1, BACE1, NEK6, OPRK1, CD38, MAP2K1, MPI, TMPRSS15, CYP2C19, NOX4, PDE7A, CARM1, HDAC6, ADRA2B, TXK, QTRT1, TNKS2, MMP13, NPEPPS, MAP2K4, MAP3K9, PTGIR, HRAS, SBK1, PTPRC, BLK, LTA4H, AKR1C4, MMP2, LGALS9, FBP1, SRC, HDAC10, AMPD3, CHRM2, SLC15A1, FYN, KMT2A, PTK2, TSPO, CTSB, CPB1, GABRA1, PHLPP2, KCNMA1, ESR2, VARS1, SLC28A2, GSK3A, ANPEP, SSTR1, EZH1, FLT4, F7, DAPK1, GBA1, KDM3A, NAT1, STS, NR4A1, CASP3, SELL, SLC6A3, PKN1, BCL2A1, ODC1, YWHAG, CYP3A4, PTAFR, RPS6KA1, TRPM8, NMBR, ELANE, FABP2, XDH, ADORA2A, CHEK1, PPIA, HTR3A, OXSR1, CSNK1A1, IKBKB, SERPINE1, EHMT2, F10, MMP8, HDAC9, COMT, MYLK, AMD1, AR, SNCA, CXCR1, S1PR1, ADRA1A, CDC42, FGFR3, ERBB2, TOP1, MAP3K15, CYP24A1, CRHR1, HTR2A, KDM4E, DRD1, PRP4K, PDGFRB, CDC25A, PLA2G2A, HDAC3, HRH3, PDE4B, PYGB, IDO1, SPHK1, DNMT3B, EPHB4, MGMT, PLK1, SETDB1, FGF1, CCNA1, HTR7, KIT, MAPK14, PRKACA, ENPEP, MB, GLRA1, ATIC, ACLY, CDK9, AKR1A1, CA5B, FKBP1A, GPR35, JAK1, PARP1, HK2, TARS1, CA3, PPP2R5A, LDHA, CAMK2D, HTR1A, MCL1, CMA1, ADAMTS5, MALT1, RAF1, ICAM1, SLC37A4, AURKB, CES2, NTRK1, GABRB2, F2R, MAPT, CYP1A1, PNP, LGALS4, PABPC1, DUSP3, FABP5, VEGFA, BAZ2B, HNF4A, GRK6

Column: DataSheet1.docx-10-Targets_name_2
Genes (235): EP300, CXCR2, EGLN3, THRA, PRKCA, TLR4, HPRT1, PREP, GSK3B, GPR55, JUN, ACP1, PLK4, CNR1, AKR1B1, ESRRA, NRAS, PRMT1, GLRA2, TDP2, HRH4, VCP, NAE1, SETD2, PRSS1, PRKCZ, MMP1, GRM4, MMP3, HTR4, IL2, HMGCR, DNM1, DSTYK, LDHB, POLA1, PTGES, CDK1, PFKFB3, MTNR1B, NTRK2, FAAH, CAMK1, NPY5R, SLC6A4, TYR, KDM5A, PDE9A, S1PR2, INMT, MC1R, SNRK, CHEK2, GAPDH, SMS, HSPA5, CAMK4, SSTR2, FAP, PARP2, MAP2K6, SCD, FGR, SLC5A1, PIM3, FDFT1, APEX1, FGF2, CPB2, PTGS1, NEU4, TOP2A, LARS1, METAP2, ACE, BCL2L1, CISD1, MAPK8, CYP17A1, CTSK, CA14, AVPR2, AKR1C2, CD81, DYRK1A, PPARD, CSNK1D, TRPC3, AKT1, ATP1A1, PTPN1, RORB, RARS1, PPP1CC, CTSC, ALPG, RAC1, COQ8B, PDE4D, CYP51A1, IGF1R, BRS3, MIF, HAO2, AMY1A, CASP1, PIK3R1, MDM2, PDE1B, HSD17B1, SELP, OPRL1, ELAVL1, DRD2, CA4, PLA2G10, CTSV, ADRA2C, SLC5A4, ADK, WEE1, NR1H2, TACR1, HIPK4, KDM4A, HUNK, TGFBR1, TNF, FABP3, AHCY, TRPV1, CASR, EIF4E, CDC25B, KCNH2, MMP14, OGA, HCRTR2, KDR, MYLK2, TTR, CYP26A1, MPO, HTR1B, ARG1, HSD17B3, CFD, AMPD1, SCN9A, SRD5A2, YARS1, ABCC9, PTGER2, CYP2C9, MAPK1, MAP3K13, ALDH2, ADORA2B, HDAC7, PRKCE, PLEC, RIPK2, HDAC4, SGPL1, MMP9, CHRM3, GRK7, SSTR5, SUV39H1, DAPK3, NR3C1, CA6, MAP2K2, HDAC11, CYP1A2, CSF1R, NPBWR1, SLC28A3, PTGDR, PTPN22, EPHX1, F13A1, PAK1, GCGR, BRD2, OXTR, BMP1, SPHK2, DOT1L, BCHE, TAS2R31, ALOX15, NMT1, CSNK2A1, SIGMAR1, ERN1, CASP6, STK38, EZH2, KLK1, ECE1, ADAM17, JAK2, PTPRF, RPS6KA3, P2RY1, MAOA, HRH1, KDM1A, BACE2, PDPK1, CHRNA3, MAP3K7, CA1, G6PD, LIPE, PYGL, F3, LGALS7, SLC22A12, FUCA1, PGR, LTB4R, PIK3CA, HTR2B, CACNA1C, PPM1A, NOS2, FLT1, CILK1, UPP1, PLA2G5, S1PR5, TYK2, ADRA1D

Column: DataSheet1.docx-11-Gene_names
Genes (455): POC1A, ACOX2, ANKRD33, OPLAH, PLPP2, CCDC17, TMEM176A, MSRA, PAG1, ETS2, UPP1, WDFY3, PADI4, GASK1B, LRG1, CARD16, GNG5, SLC2A3, HOMER3, CXCL1, IRF7, TLE3, CYSTM1, SERPING1, CD300C, SHKBP1, DOK3, TP53I3, KCNJ15, SP100, CLEC4D, KIAA0040, TMEM88, SECTM1, RAB32, DDX60L, MSL3, SLA, FBXO6, ST3GAL4, SIPA1L2, ECM1, CLEC5A, HIP1, LIN7A, TRIM25, ALPL, FKBP5, DRAM1, NTSR1, CDC20, PARP9, CBS, RGL1, SLC1A3, MIIP, MYO10, RABGEF1, ZNF438, TMEM121B, THBD, CYB5D1, TRPM6, IRAG1, HP, AGTRAP, RALB, KLHDC8B, DGAT2, AIM2, H2AC18, IFITM1, LTB4R, H2BC5, MAP3K20, GPR42, OAS1, CDCA5, RAB24, PHTF1, PIK3AP1, KCNJ2, ZDHHC3, MXD3, CTSD, ACVR1B, RBPMS2, EXOSC4, IL18RAP, MTF1, MSRB2, AQP9, ACOT7, GPR160, LOC400499, PPP1R3B, BTNL8, TSHZ3, PROK1, B3GNT8, CSF2RB, MAP1A, UBTD1, SH2B2, H3C4, TMEM140, ACSL1, CYP1B1, TGFA, EXT1, CSRNP1, PLAUR, H2AJ, AGFG1, KCNE5, GK, TDRD9, FAM20C, DHCR7, FCER1G, SLC68A1, LSMEM1, INSC, HK3, CDA, MPP7, H2AC19, BST1, SIGLEC5, SLC22A4, CASP4, SLCO4C1, SNX20, MAP4K4, PROK2, ARHGEF11, GPR84, OSM, CD36, RTP4, RETN, CST7, CD177, LILRA6, IGFBP2, METTL9, SORT1, POR, ABHD17C, CCRL2, ANKRD22, SCN9A, ADGRG3, PGD, VNN1, ARG1, GPR141, STAB1, SELL, BAMBI, SLC9D1, PPARG, CDK14, LIMK2, FOSL2, MAPK14, SIRPB1, USB1, VPS9D1, OSBPL1A, PLXNC1, CHSY1, GPER1, KDM6B, ATP9A, TP53I11, MGAM, XKR3, BPI, SERPINA1, H2BC21, TCEAL9, PLSCR4, RHD, SLC22A15, MSRB1, NLRC4, SIGLEC9, SRPK1, SOS2, GADD45A, MARCO, ZNF319, DTX3L, LCN2, RAB20, PGS1, EGLN1, OSGIN1, GADD45B, LILRB4, ASGR2, FOXC1, MAOA, RAB31, PADI2, TCN1, MYL9, ZDHHC19, PFKFB2, TNFAIP6, MYBPC3, GRN, SIRPD, BEND7, OSCAR, PSG3, MMP8, S100A11, SOCS3, CES1, BATF, PFKFB3, CLEC4E, SLC2A11, NEDD4, SBNO2, CSTA, SLC51A, SAMD14, MR1, LIPN, MCTP1, PLIN4, SERPINB8, ZNF250, QPCT, FGD4, APMAP, FLOT2, IGF1R, IDI1, SLC2A14, ROPN1L, KRTAP19-6, MYD88, CCR1, GRAMD1A, LMNB1, C3AR1, COL18A1, TRIB1, NOD2, RHOG, RALGAPA2, CACNA1E, HSPA1B, FBXL5, H2AC20, SLPI, EXOC6, MT1X, PECR, SQOR, EIF4E3, HSPA1A, NTN3, CA4, H4C8, ERI1, TNFRSF10D, MCTP2, C1QB, SLC26A8, IFITM3, SPATS2L, KLHL2, IFI27, FCGR2A, DSC2, UGCG, H2AC17, C19orf38, CETP, NAIP, MARCKS, IFITM2, PLP2, NBN, PSTPIP2, APOBR, JMJD6, TLR2, G0S2, IFNAR1, TMEM165, CR1, CXCL16, NECAB2, TMEM45B, S100A12, DNAJC25-GNG10, SAMSN1, GBA1, SH3GLB1, POTEE, PYGL, GPR27, SV2A, RIT1, BCL2A1, DDAH2, PDSS1, IL1R2, SLC37A3, IL18R1, STK3, RGL4, KL, F5, TOMM40L, FPR1, PLSCR1, HAUS4, EPAS1, STOM, LILRA5, MTARC1, MMP9, RBMS1, REPS2, NFIL3, DNAJC5, PSENEN, DBN1, CNIH4, IL1RN, TNFSF13B, MERTK, TMEM11, CAMP, PHACTR1, CKAP4, TIFA, CDK5RAP2, SESN2, ACSL4, TOP2A, ADM, ANXA3, ICAM1, JAK2, HCAR3, ATG7, DDIAS, ATF3, RRAGD, FLOT1, H2AC21, GM2A, SLC24A4, CUX1, MCMBP, GLT1D1, PTPRJ, HCAR2, LMTK2, MOB1A, BCL3, LRRN1, FAM20A, KREMEN1, FCAR, SLC49A4, MCEMP1, BCL6, CEACAM1, FUT7, ENTPD7, FFAR2, HELB, CXCR1, UBXN2B, TRPM2, ADAP1, ITGAM, INSL3, IL4R, TMEM176B, BASP1, SOD2, NIBAN2, MYOF, TBKBP1, MICU1, SMARCD3, BMX, GYG1, MANSC1, VNN2, CEACAM4, DHRS13, KCND1, C1QC, PGLYRP1, ECE1, TRIP6, LY96, TPST1, OASL, TXN, ABCA1, IL1B, PEAK3, ZMYND15, FHIP2A, IL1R1, BRI3, TLR5, B4GALT5, NSUN7, OLR1, CXCR2, UBE2C, TECPR2, KIF1B, EPHB4, TBC1D8, HPGD, PPP1R3D, ENTPD1, RPH3A, IRAK3, TGM3, DYSF, EGR1, FBN2, TBC1D24, FABP5, JUNB, SULT1B1, BCL2L11, LDLR, CASP5, SERPINB1, TLR4, TCN2, SYN2, CD163, MAZ, NUSAP1, TMT1B, FCGR1A, TIMM10, TREML2

Column: DataSheet1.docx-12-Nodes_name
Genes (35): CA4, KDM6B, EGLN1, CES1, FABP5, ICAM1, IGF1R, PFKFB3, PYGL, CDA, EPHB4, MAPK14, ALPL, TLR4, GBA1, CCR1, HSPA1A, ARG1, BMX, SELL, ECE1, MMP8, CXCR1, JAK2, MERTK, BCL2A1, TOP2A, UPP1, LTB4R, MAOA, FUT7, SCN9A, PPARG, MMP9, CYP1B1
